Paper: PMC4490250
Gene lists read by software from the paper's tables and supplementary files (Rummagene). Names were converted to human gene symbols, whatever the organism studied; row order is not kept.

Column: fendo-06-00102.nxml--Unnamed_2
Caption: Spatial connections also connect two T2D-associated loci that were identified in different studies: IGF2BP2 [rs**1**]  Novel SNPs and their spatial interactionsGeneIGF2BP2HNF1AN/A (40 kb)GATAD2AN/A (>40 kb)ANPEPAP3S2ZFAND3ABCB9 PITPNM2ZMIZ1IRS1
Genes (8): ZMIZ1, IGF2BP2, GATAD2A, HNF1A, IRS1, ANPEP, AP3S2, ZFAND3
